Paper: PMC10293879
Source: Rummagene, which extracts columns of genes from supplementary tables. Genes are given as human symbols even where the study used another organism, and not in the table's order.

Column: Supplementary_Data.pdf-14-Gene
Caption: were acquired from the MSigDB Team (Hallmark gene set); the details are shown in **Table SV**  Summary of 36 recognized angiogenesis-associated genes
Genes (16): FGFR1 ITGAV KCNJ8 COL5A2 CXCL6 COL3A1 CCND2 APP LRPAP1 JAG2 MSX1 FSTL1 JAG1 LUM APOH LPL
